Paper: PMC10055941
Source: Rummagene, which extracts columns of genes from supplementary tables. Genes are given as human symbols even where the study used another organism, and not in the table's order.

Column: jox-13-00013.nxml--Metal_s
Caption: reported for isolates C1 and C3 for chromium and A2 and A6 for arsenic (**Table 2**)  Fungal isolates and their tolerance toward heavy metalsChromiumC2C3C4C5C6C7C8C9C10ArsenicA2A3A4A5A6A7A8A9
Genes (10): C12orf57 C2 C3 C4A C5 C6 C7 C9 SEMA4D TWF1
